Gene lists read by software from the paper's tables and supplementary files (Rummagene). Names were converted to human gene symbols, whatever the organism studied; row order is not kept.

Genes (2312): TRAF3IP2 ARHGAP28 FUCA1 NLRC5 HSPA1L PDE1C SPEG TRIM58 TFAP2B C14orf132 HOXD10 FAM149A PCP4 STK3 MATN3 CCDC59 LMF1 PPP1R3E ARID3A NBPF26 MEIS2 AGAP9 NPIPA7 PLEC ANKRD36B LENG8 CD207 C4A CEACAM6 TSPAN15 PCED1A OSTF1 ERICH2 NMNAT3 FBXO41 CUBN CERCAM IRS2 ZKSCAN7 MRPL13 ABCA7 RAB33A PDE7B ZNF224 ADORA2B WDR97 VWDE NEK8 DGKE ATP8B1 CDH24 TRAPPC14 C8orf82 ITGB8 IL17RE ARHGAP20 PDLIM2 CPB1 LRP2BP ISLR IKZF2 LHX9 DLX6 FNDC1 GCNT4 IGDCC3 ARHGEF35 KBTBD8 PURA CREBZF RREB1 ARRDC4 ARHGEF10L PGM5 ZC3H12A ESCO2 GBA2 AKAP12 CEP170B SPTAN1 PAQR6 POU6F1 NSMCE2 LRRC4C PCSK6 ABCA1 FAM107B RNF135 PPP1R26 VN1R1 DCLK2 PTK2B SRXN1 SPA17 TMEM240 AKR1C1 EYA4 HUNK FEV S100A10 AKR1B1 TSC1 GOLGA8O CNTN3 FBXL6 SLC4A5 IFITM1 PYROXD2 RDH5 SLC18A3 ERBB3 NBPF19 HOXD4 SPATA22 TWIST1 CFAP96 MROH6 VSTM4 NID2 PIGZ PRKCA FBXO48 CCDC3 TNC ELL2 KREMEN1 GASK1A DPH7 FAT3 EPB41L2 NOD1 SRD5A1 PERP MAP7D2 CDYL2 MYO19 PCDHGA5 TGFB2 ZNF594 SLC2A4RG SSPN EPHB2 KLHL5 SCN2B RUFY3 KCNS3 PNPLA4 SLC26A6 DTX3 ARID3B BACH2 MAPK8IP1 TMEM100 PID1 ANKRD44 KCNJ4 FAIM2 MSX2 NICN1 AMOT DDX60L CELF1 NT5DC3 LRRC37B PHYHIP TMEM63A SLC25A37 NAPB CRYBG1 CUL9 ATP1A1 SELENOO STK36 RBM20 CES4A ZNF419 F11R CSMD1 UNC5B NPFF PDPN CNTN4 AMER2 IL17RB GAL3ST2 ABCB6 MUC20 NALCN PALM2AKAP2 LY6G5B SLC9A9 MYO1F CEP41 ZNF514 DNM1 SHANK1 SLC25A28 STK11IP GNAI1 PDE3B SC5D COL1A2 PCNT ARHGEF1 GATD1 FBRSL1 STRIP2 HAAO PSMB8 FST HDX GNA14 PLXNA3 PNPLA3 ARTN HCAR2 MT-ATP6 STEAP3 TGFB1 GOLGA8R ACACB PLCH1 ZNF580 PRDX4 MT-ND1 PRKAR2B STAP2 KITLG ZNF284 CDK10 SYT12 TENM1 TRIM46 TMEM233 GYPC GALNS ENPP6 LRP12 NFKBIZ PIDD1 MAGEH1 MAN2C1 SAFB2 CADM1 EFHC1 KCNF1 STC1 SRCIN1 LRRC24 GATAD1 NPIPA5 YPEL5 NADSYN1 UCKL1 ELN LMNTD2 SCN8A MOB3C IGF2BP2 CCDC14 GGA1 LRRC37A3 ABI3BP PRR22 ANXA1 GADL1 CDC40 VRK1 COX7A1 SLC75A1 GEM CCDC24 HSD11B2 CRYAB MT-CYB GOLIM4 PRIMA1 KMT2B TSPAN18 JHY B3GALT5 KATNIP DUSP1 SUB1 HOXA7 RELN FREM2 ADAMTS12 PHLDA1 TFB1M LTB4R TRIL STX1A BOLA2 BMP1 ITPR3 DMTF1 OTOF SPC25 ECM2 MSANTD3 HYDIN INAFM1 SCART1 MYOF CLEC2D CISH PLEKHB1 CASZ1 DDX17 SULT1A3 CFH SLC45A3 KRABD1 RHBDL1 ZNF875 LSM3 BCL2L15 ASB11 HAP1 CREB3L1 NPNT PCDH11X RAPGEFL1 NPHP3 IQCN NPAS3 DDR1 SLFN5 LAYN PRRT1 FGF12 LUM DNAJB5 RHOF CLK4 VPS9D1 TBC1D1 PDGFC GDNF ACSS1 SAMD12 BGLAP SPIN3 CITED4 TSPAN11 TYK2 CC2D1A SLC16A10 EMID1 BEND5 ODC1 SDC2 SLC5A6 NBPF11 COLGALT1 FBF1 COL5A2 SEMA6A HCN3 CXXC1 TRIM62 SULF1 ZNF225 LTB4R2 TAGLN3 SCN9A NR3C1 GPRASP1 COL7A1 FAXC CD79B PCDHGC4 CHLSN SCNN1G NAPEPLD POMT2 PLXNB1 CELF5 RIPOR3 HIP1R ATM ALX4 ADORA2A MT-CO3 PLA2G4B CHAC2 ZIC2 GGA3 ZNF841 KREMEN2 THBS4 CEP70 ZNF589 MT-CO1 FAM229B ADAMTS1 FH CTNNAL1 MLLT6 PHC1 SH3RF2 P4HTM LRCH4 KCNQ2 HRK FAM114A1 TRIM52 OGT PRRG4 WDHD1 PCDHB13 RAI14 KMT5C LRRC49 NAP1L3 ZNF600 LMTK1 MNMIP1 P2RX1 OGN SEMA4D NPIPB4 PSPN ANKAR OTUD3 CYP1B1 NPIPB3 C7 HES4 MAP3K10 JAG1 ADGRV1 ZNF444 PCDHB5 ADAMTS13 XKR4 HOXD3 CCDC142 ZNF563 DGKQ YJEFN3 GRIP2 RNLS CRMP1 ADCY5 TERT KCNT2 COL19A1 ZNF518A OLFML2B DMTN CAPRIN2 CHRFAM7A CHPT1 TRIM61 ORAI2 TMEM271 TRDN HIVEP2 CEL PCDHGC5 PCDHGB3 DGCR8 PARD6G CACNA1H CPSF1 TMX4 SULT1A1 PARD3B ST8SIA1 UBAP1L ZCCHC8 ARRB1 DVL3 GOLGA8K SHROOM4 ZNF22 CA12 INHA BARX1 DNASE1L2 KIRREL1 ATL1 GIMAP2 ACSS3 PRR36 MUTYH SPACA6 ZBTB7A STUM BRICD5 KANK1 ZMAT1 HSF4 CD1D FAM216A MORN1 ODAD2 PAX7 USP20 MAFB AP4B1 NMI CLSTN2 GAP43 ETS1 SMAD6 CES3 CLEC18B ATP9A THSD4 JPH1 ATP1B2 ARMC12 PARD6B SLC22A23 KCNMB4 CCDC88B MIMS2 NPIPB12 MEIS1 IGHMBP2 ACAT2 MAU2 PLA2R1 ARHGEF17 NPIPA2 NAALAD2 FMO5 BTBD19 MRPL35 TCERG1L KAT2A CAMTA2 EGFL7 VWA5A MTCL3 PRDM8 EFS SERPINB7 DENND6B CASP1 PRELP SIN3B PNMA8A CLUH CLEC2B PRRX1 BRME1 DRAM1 IZUMO4 ZEB1 COL5A1 ERFL PAQR7 LRIG1 TMEM117 SGIP1 FAM47E DLX5 D2HGDH GPR173 NEUROD2 PCDHB6 KCNQ4 EIF4EBP3 EFCAB13 CNNM3 DCN PKP1 LAMA2 SCNN1D SRSF8 JAM2 BMPER STAC3 MAP2 PRRT2 NAT9 C2CD5 DISP2 LTBP1 CPAP S1PR5 GPR155 DNAJA4 NPIPA9 BCL2L2-PABPN1 SYT6 CHST7 TOR4A STX17 SAMD10 SLC1A4 SOWAHC SLC6A16 MARCKS MYL9 ART3 LMLN MT1F PRDM5 DNAH14 CCDC93 MIGA2 KLHL17 ACADL LBHD2 ZFYVE27 RET PCNA FAM171B UBR4 CFAP44 GARIN1B KCNN3 FNDC5 ADAT2 MYRF ELMO3 PENK LRRC56 ZNF626 MMP15 PLEKHM1 TAFA2 CPED1 ABCA2 ETV5 TVP23C MAPK8IP2 KIF21A SRRM2 ADCY6 MTA1 DOT1L LRRIQ1 TLE6 LRCH3 PTN TOP3B HGS MSC ACIN1 CFAP69 IPO13 ELOVL6 MYEOV PLCL2 ATAD3B LTBP3 TMEM243 SIDT2 SLC43A1 TNFRSF14 NOTCH2NLA NHSL3 RWDD4 AGER EGF FXYD5 ZNF792 GVQW3 DOK5 DNAH1 SZT2 MAFK ZNF587 SNURF LAG3 CCDC40 SLC47A1 ADGRE2 HIF3A PIR TBC1D30 PLCG1 SCUBE1 UNC93B1 RNPC3 PNPLA7 PNMA3 DENND4B TEX22 TSPAN5 GAS1 MCPH1 FILIP1L ZNF497 NPEPL1 MSANTD3-TMEFF1 TMEM259 ZNF211 GUCY1A1 RAB26 OCLN TMEM151B GRIK2 SYNGAP1 PROSER1 SP100 ZNF596 POU4F1 GNB3 RNF213 PTGR3 KIAA0408 SLC17A7 DTX2 SLC7A5 MDK EMB GFRA2 NLGN2 RTN4RL1 BAX STC2 CXCR4 KCNC3 TNFRSF9 RBPMS MFAP2 UBA7 CPQ EME2 ANKRD36 KANTR GRIN2A IFFO1 ZNF785 PRPF39 TEP1 PLGLB1 ZDHHC17 C17orf113 UVSSA PCLO MCF2L KALRN RAB32 ZYG11A TMPRSS13 NYNRIN TRMT2A SNTG1 MYO16 GOLGA6L4 RC3H1 TTC21A RHPN1 MYT1L PIK3CD GLIPR1 SUOX DYNLT2 SLITRK6 SLITRK5 PGAP4 SHISA2 VAX2 STAT2 PRELID3A SLC6A9 DRD1 TTC14 GATM TMOD4 OAS3 EFHC2 TENT5B NETO1 RBMS1 ARHGAP11B SHANK3 POGZ NFAT5 CCDC9B TAMALIN SYT15 B4GALNT4 ARSL POLR2J2 DDI2 NRARP TAFA5 SIRT7 RPS27L HIGD1A ANKMY1 CPXM1 CETN2 CDK11A RUNX2 TMEM198 MTMR3 CHD3 CRYGS FAM174A SMIM3 FAM241B CAPS ULK1 PROCA1 RABGAP1 FAIM TUBB3 ZC3H11D BACE2 HSD17B2 IDI1 MATCAP1 SFI1 PIEZO1 FAM241A DTD1 MAFG PDE2A BCL6B GAREM1 ATAT1 ECI2 GCA NRBP2 FABP5 CCDC7 GALNT1 TBC1D24 ZNF266 APBB3 PSD3 NPIPB11 GPR174 PIGA DMD RBM14-RBM4 IGDCC4 MYO6 CRYL1 CALCRL TTLL7 PSMB9 HAL HOXB8 TEX15 CEP83 EIF2S1 AGAP4 TRIM73 ZCCHC12 BRINP3 AGO4 ANO8 LRRC37A2 MINAR1 CDK3 ARHGEF3 SYNPO2 REC8 ERICH1 TMEM145 PTPRN2 NBPF14 CACNB1 PIGQ ANKS3 KANSL1L KCNJ14 BGN PLLP SERPINF1 TLR5 SNX7 TGFBR3 FBXO2 ICAM4 CES1 LAMB2 CSKMT SYT11 FN1 NTN4 IL18BP APOBEC3B NMU CASKIN1 PAN2 CCDC38 ELAVL3 EIF3CL CYP3A5 RNF44 DPP4 AMH MGARP ABHD1 TLX2 PCYT1B SRGN INSIG1 TRMT13 TMC4 DNAJC22 LUC7L3 PER2 GADD45A PPM1N ADRB1 MYCBPAP MAPK15 ZNF382 ZNF660 GCSH SMARCA1 LHX2 PNCK NFIL3 SV2B RGPD1 CHRNE UPK3BL1 USP40 GSTM5 MAGI3 ENO3 BAALC SLC2A11 ACVR2B PTPN3 NTM RTN1 METTL22 DPEP1 KMO SLC6A15 MAFA PCOLCE2 EPPK1 ARHGAP39 F2R NEK2 ARB2A MAST3 ELF3 DHRS3 TIGAR MRPL40 SLC4A11 EGFL8 HEBP2 AMY2B G0S2 FADS3 AHR C2orf68 FLCN LOX TARBP1 OVGP1 CDC25C MS4A1 ICAM2 TET3 OLA1 RAD54L APBB2 B4GALNT1 PTCH2 NHLRC3 A2ML1 GPR153 EPG5 LPAR2 CDK5RAP3 FHOD3 OXTR ZNF117 ATP6V1B1 SH2B2 NSUN6 KCNJ3 HOXB6 TSPAN12 SOCS2 VMAC TBX2 PPP2R3A RGS17 CEACAM20 JMJD7-PLA2G4B PTPRQ CIC HTRA3 ASS1 NBPF12 GOLGA6L10 ANKRD10 MAP3K5 TAS2R20 PCSK4 DCHS2 COL11A1 STOX2 KLF13 IKZF1 TUBG2 RYR2 AADAT ICAM5 CHRNA5 FZD7 FRMD5 FAM156B MT-ND4 RABL2A MFSD12 FERMT3 ZNF83 KCNE3 PABPC1L L3MBTL1 PKDCC DOCK10 ARL17A PGAP6 ADCY7 TMEM59L GLI4 INSYN2B CDH7 QDPR LTO1 SLCO4A1 PITPNC1 POLN OR2W3 TMEM204 CA11 STEAP1B PIGG PGBD4 FABP3 HMBOX1 TSC2 HOXB7 FHIP1B ACKR3 SPON2 SPMIP5 CLEC18A PCDHA13 TPTE2 MSANTD2 IL21R SERPINE2 QTGAL APOBEC3C CCNL2 NAIP PLIN2 SEPTIN5 ANGPTL4 LRRC75A SH3YL1 GET1-SH3BGR TEPSIN CLEC4F CARMIL3 PCK1 S100A13 GPR39 SLC25A45 NTRK1 NKTR GTF2IRD2B MICOS10-NBL1 APELA PBX4 MYOZ1 NOXA1 BMP2 TRIM17 DOC2A STYK1 HS6ST3 NCKAP1L MDGA1 MCTS2 KIFC2 CAPN3 DNAH10 ASAP3 CCDC181 ULK3 FKBP10 DICER1 SCG2 GPR19 ANXA2 CYP24A1 CREBBP EBLN2 NBEAL2 SYT13 BPGM CCDC120 PGF LDB1 HHAT DUSP4 ZNF736 ZBTB47 MZF1 PCDHGB6 TICRR NFATC2IP DDX55 RND3 MEGF6 HELZ2 ETV1 TRIM66 PLCXD3 IRGQ CYP27C1 CCDC152 PAK1 IDUA CH25H FOXG1 SNX32 SH2D3A SLCO3A1 ZSWIM9 ANAPC2 SCX MYO18A CRACD PLIN5 GDPD5 KIFC3 ZGLP1 CIDEB FES AMIGO3 DRP2 ZNF547 SIM2 ZNF141 TDRD9 SYNPR GDF10 CNTNAP3B FBXL16 ZNF418 MAN2A2 FAM184B CLEC7A C1R ZNF711 RGS9 RAD52 LRFN5 CROCC SLC4A10 CERKL CDHR3 CALD1 STRA6 HHIP BOC AJUBA INTS6L ARHGEF10 FOCAD CNTROB IRAG1 ANKRD9 GABRQ WDR19 CLMN INSL5 LBHD1 CHP2 ZNF503 RPS6KA6 TM4SF1 TYMP GCNT2 PRRT4 PTGDS NPAS1 VAV1 MDM4 CATSPERE SPEN EPHX4 BICDL1 NAALADL1 UTS2R TSNAXIP1 HOXC4 RASA4B JPH4 ZIC4 MX2 MT1E ZNF320 MUC6 EDA2R GALNT5 ZNF789 RASAL3 CMTM1 NRTN NXPH2 BMP7 FAM227A USP44 ARHGEF5 RTP5 TRIB2 CPNE8 DDIT4L GARNL3 CD40 INPP5D FGF11 ZMIZ2 CACNB3 DHX58 BCL3 CACNG8 CCNA1 FOXD3 ISM2 LIME1 LRATD2 UBN2 COL3A1 RRAS TTLL4 KIAA0040 LHFPL2 NTN3 ADAP1 MYO15B CACNG5 AGMAT HOXA10 AHNAK NPDC1 TRNP1 ADAMTS10 TRIM65 PJVK ZNF652 ZNF783 KCNG1 ATP2A3 NEURL4 FBLN5 RNF207 ADM5 BIN1 ZFP92 SELENOM PDLIM7 PARP6 ZDHHC8 SHC2 JCHAIN WNK4 SLC27A1 NDRG1 GPR135 ATG2B WNT3 FBLN2 NBPF10 PRSS35 PLS1 SLC25A29 TBX19 RASL10B PLBD1 MCEMP1 XAF1 CC2D1B HOXA5 BRINP2 WDR70 CYP26B1 RASD2 PPM1L NELL2 PODXL PROKR1 PIF1 PARVG CCDC25 SEMA4A TTLL6 TNFRSF25 LMBR1L GGTA1 IFT172 CALU MICAL3 HLA-DPB1 NANOS1 CDKN1A NSUN7 PAX9 RECQL5 SPATA18 FAM53A PCDHB11 EFEMP1 DAPL1 MLLT3 WDR6 IKBKB CHTF18 METAP1D SPAG17 SLC8A1 VSIR MRPS28 HMGB3 CRELD1 TUSC1 ECHDC3 ENGASE MATN2 TMEM44 SLC30A3 MST1 RPL17-C18orf32 SPTBN4 ADCY1 ZNF75A RGS4 C21orf58 GAS7 TMSB15A NINL COL8A1 FGF14 AP1G2 VEGFA ZNF467 ALDH1A1 ABCC9 GAL ZNF579 UNC13D OAS1 LPIN3 CNN3 DUOX1 GNG12 ATG9B ESYT3 TMEFF2 PDK3 HDGFL3 PER1 RPL39L ANKRD13B ATG16L2 RASGRF2 TFDP3 MIB2 DRC4 POF1B RAD51B WASF3 LIX1 PNKP TUBB2B VSTM2L SHANK2 ITPR1 GNRH1 MED23 ZBTB37 TRAF1 RNF31 NDST2 MT-ND5 DDX11 KCTD7 CDC37L1 PTGFR LDB2 AGAP6 SUGP2 RPS10-NUDT3 CRABP1 DCAF8 MEIOB GATA3 DDX42 TBX1 CTU1 ZNF493 MROH1 CLCN7 CDC14B OPRD1 COL27A1 CACNA2D1 CCN2 INPP5E CLK1 ITGB4 PGGHG ABLIM2 RECQL4 PRKD1 TMEM71 GRM2 NCOR2 UGT3A2 C16orf95 RPGRIP1 MSI1 GJC2 ZHX2 ANKZF1 DSCAM SEPTIN10 SUSD5 PABPC4L SEL1L3 PLSCR4 COPRS CCDC146 UBE2G2 ARHGAP45 SLC4A8 H1-5 YJU2B KCNIP2 ZNF276 PAWR PARVB QTRT1 EML2 GNAZ FAP AKR1B10 BIRC3 IQSEC2 LMCD1 KIF27 SIX5 HOXB5 FHIP2B RBM6 ZNF564 TMCO4 RNF128 NBPF9 NKAIN3 RNF212 CHMP4C ARL17B NRP1 ANO9 SP140L MEOX1 NIBAN3 CLCN2 RHOBTB1 KIF18B FAAH ROBO1 OR5AS1 MYH11 C1QTNF3 NPIPB15 SIRAL2 BARHL2 NEU4 SPECC1 ZNF121 SERPINB1 APOH CD70 PNISR FOXP2 SPG11 ABCD4 PTGER4 ZNF385D MLXIP UTS2B SIPA1L3 RARA HOXD9 GTPBP3 TRIM9 ODAD1 KDM6B FCSK MT-ND2 DGKD GOLGA6L9 TGFB1I1 ZNF384 ARPC4-TTLL3 NXNL2 DGKH CDAN1 HECTD4 TGM1 TMEM94 HOOK2 IL20RA WDR27 ACCS POLE OPRL1 UPK3BL2 ANKLE1 ETNK2 RSRP1 PROK2 OAT GRIN2D TNFSF12 TP53INP1 PWWP3A APCDD1L CATSPER2 COL9A2 PLPPR4 MSTO1 DNAI4 NAA16 MRC2 EP400 ZNF341 GP1BB MTCP1 OBSCN DEPDC7 MYPN ADAM23 MYCN ATP13A1 ANKRD65 ZNF519 WDR90 MUC1 EPS8L1 EDC4 STMN1 POMT1 CPE ADA2 ZNF365 TTLL3 MGST2 TGFBR1 OTX2 MBD1 MAD2L1 ZNF862 RNF217 IFI44L ATCAY EXD3 PCSK1 ENOSF1 HCAR3 NDUFC2-KCTD14 TBC1D3B CLCN6 ELAVL4 FBLN1 PIMREG SLC9A7 BMERB1 ADGRF3 HERC1 RTEL1 PYCARD KCTD13 PILRB TRPV1 TUBGCP6 DIP2A FAM171A1 CBLN3 CCNL1 SQOR COL28A1 ARNT2 EPHA7 YEATS4 MLXIPL ADRA1A HOXD11 ARRDC2 ITGA7 UNC80 CBX2 PRKAG2 MDN1 FNBP1 PUS1 NDOR1 LGR6 NRXN1 KL CAD MINK1 GRAMD1B NABP1 TMEM37 MAMDC4 YBX2 HDAC10 MGAT4C FANCA FBRS TPRG1 MYO1E LEMD2 ANKRD63 RBM47 PRSS27 HIVEP3 ZNF316 ENTPD6 PARD3 TMEM215 RAB9B MRI1 ING5 CORO6 MSH5 MRNIP SLC12A9 FAM169A SHISA6 FMNL1 SPRED3 GNB4 AKAP17A PAPPA PARP3 ZNF865 SLC7A6 MED12 CMTM7 RHPN2 FBXO15 ST6GALNAC3 PCDH8 PARP12 ARHGEF11 PLXNA1 AMPD2 PRR14 U2AF1L4 INTU MAB21L3 NOS3 SAPCD1 MMP1 POLR3G DDX51 FSTL3 LZTR1 C6orf136 PCDHGA7 H2BC9 GLIPR2 TCN2 LDLRAD3 ALDH1L1 UNKL RTL9 PRDM6 TMEM200B ACAP3 TJP2 SLC1A3 ACRBP CIBAR1 ARHGAP10 GPR88 PROSER3 PLEKHG2 FAM229A BEX1 LSAMP ZNF471 CEP95 IQANK1 PSEN2 DBF4B ADGRG6 COL1A1 MELTF PLEKHG5 ZDHHC11 IQCJ-SCHIP1 FHOD1 CAVIN2 NMT2 SCN3A SLC12A8 C1orf159 TMEM158 FRRS1 ZNF572 MAPKBP1 HPF1 CD79A PPP1R1A IGF1 NR6A1 IGIP C3 LYNX1 NDUFAF2 NDP PRODH DHX34 RCAN3 PKP2 STEAP2 ZC3HAV1L SCRN1 NPIPA1 LY6K SNAI2 NLRP1 EIF4E3 ZNF827 HENMT1 HAS3 ZMAT3 ZNF169 LRRC8B ULBP1 CENATAC ATN1 SYN3 CHRDL1 STX16 TCIRG1 DHRS2 PHKA2 UAP1L1 RAB31 TAF1C PNMA6A NR0B1 KLRD1 SERPINB2 DKK1 SEMA3A CELF2 CRIM1 NEGR1 NDUFA6 DRC3 CPLX1 QRFPR EPHA3 GOLGA8B MTUS2 CHRM2 CBX7 TRPM8 SLX4IP ZSWIM8 ABCC3 MAP3K12 DMPK BAHCC1 ABCA10 LAMB1 SLFN13 NEDD4 TMEM171 CXCL16 C6orf141 IL17RC ATP11A LRP1 ARHGAP33 ZYX SOX5 RAB11FIP3 LPCAT4 CCDC180 B3GALT1 MSS51 COBLL1 ZNF703 UTRN MT-CO2 DUSP2 RXYLT1 MYH15 INTS1 ANKRD23 NPY KMT2A PDE8A FUCA2 AOX1 RGL2 SOX2 LGALS3 MAP10 NFKB2 BEX2 RAI1 KCNH5 TTC33 SLC9A3 ATRNL1 FNBP4 FOXF2 CHDH LETMD1 SLC2A5 NUDT10 CARD9 NES GOLGA8H TUBA1A PISD MT-ND3 DIPK1A CLCN4 MUC19 PHYKPL NOS1 ATP8A2 CAPN10 RALGPS2 EHBP1L1 NDST4 MNT LRRC75B ZIC5 BTAF1 SLC30A4 RHBDD3 ATP8B3 ADGRL1 TRAF5 PAPLN RUNX1T1 AJM1 RAX CRTC2 CPNE7 RAB27A CPT1B ANKK1 WAS TSHZ3 CRIP3 VAV2 PASK RTN4RL2 ALG5 NFATC4 PLA2G6 WDFY2 ZFC3H1 KIAA0319 INHBA PKD1 MT-ND4L LYSMD4 KHDC4 CIMIP5 SCARF2 RHBDF2 CYP27B1 SNRPN ZNF793 C17orf67 ZSCAN30 AMT RHOT2 PSMC3 ZSCAN12 NISCH RHBDF1 ATXN7L2 FBXL8 FAN1 NCR3LG1 FBXO44 ZNF335 PLD5 PRCP FYN ANKRD36C ANGPTL2 PLEKHG4B ASDURF KIF26B CHRNA7 ZNF287 ITPKB NICOL1 PCDH19 GOLGA8N POLG GABBR1 IL17RA CCND2 CAPN15 TMEM184A S100A16 SAMD9L RIMS1 PDE6A PLCXD1 ARRDC1 MICALL2 BRD1 QNG1 DPH1 OR4E2 CACNA1A ABCC10 PCDHB15 CACNA1G LRRC8C MORN3 AIG1 CLHC1 MYOM2 CLASRP CTC1 PCDH7 DENND3 STRADA COL6A3 SYCP2L PELI2 NPIPB5 CEBPB TNFSF13B ZBTB10 ARFGAP1 ZNF544 TSPAN13 TIMP1 GRK5 XRCC5 COL10A1 PPP1R12C TCEAL9 ZNF512B ZNF333 SPRYD7 ZIK1 SOAT2 ARHGDIB C1S IL13RA1 SPHKAP ZFYVE28 CLK2 COL9A3 ZNF692 C8orf48 PLA2G3 ZNF10 POFUT2 POU4F2 FRZB CEP152 RBM5 OR4F17 TMCO6 AGAP5 TBKBP1 GDPD3 SLIT3 SLC26A7 MYSM1 NUAK1 TBC1D32 PTPN22 SEC31B DNASE1 TBC1D3L TNK2 MTSS1 CYP4V2 RAC2 KSR1 STON2 ACTN2 MMP17 SLC10A6 CCL2 TNFAIP6 BCL2L2 ZNF426 RCN3 SGK1 PRDM15 EVI2B AGRN SLC29A2 DCUN1D2 IFI44 TCEAL2 NWD1 RASGRP2 SATB2 IQGAP3 PLXDC1 STXBP6 CNTNAP1 MYLK LAMA5 PHETA2 SH2B1 STARD13 SHISA4 MRPL33 VWCE HOXD8 ARMCX2 TTC12 ASIC2 HLA-DRA CLDN15 RIMKLB COG7 IMPACT SHISA9 FAM13B RSPO3 GPR63 HEY1 REPIN1 CCK HSPA13 SPATS2L LAT CFAP263 CYSLTR1 BCOR C5AR2 MAT2A AMOTL2 NFKBID LTBP4 PEAR1 DOCK5 KASH5 INTS3 PACS2 GJA3 ARPC4 CNOT12 CYB561D1 C1QTNF2 GOLGA8A MBD6 MCHR2 TMEM86B SETBP1 RDX SLITRK4 NBL1 FOSL1 TMEM212 P2RY11 HNRNPH1 ANKRD13D KRT17 PRAMEF1 TTC34 TF GTPBP2 JRK SEMA6D EVX2 ALOX15B FAM193B L3HYPDH GCNA SEMA3B CHKB ANPEP LCAT GSDMB TIGD1 PPP2R2B FGFR3 ZNF354B EPB41L3 TNFRSF13C FOXO6 VPS13C HYLS1 ZNF219 FLNC SLC12A5 INPPL1 STAG3 PRKCZ RNASEL PDE1B PDE4A ITGA4 ITGA11 HOXC5 PIM1 GALNT14 NOM1 SLC22A17 PEG3 NUDT14 POLG2 ZNF248 GPD1 CLDN1 POU1F1 PTCHD4 ZNF202 GOSR2 TMEM91 ABCC5 SETD5 CELSR1 NPIPB7 HIC2 ZFP36 NPR1 GALNT17 MAPK8IP3 CCDC30 SGSM2 FBXO46 HCAR1 ADGRE1 ESRP1 SGCD FER1L5 LIMS2 CBARP SEPTIN14 SLC35F3 MED12L BEGAIN RASL11B SEZ6L TMEM35A RAD9A OGA CEACAM19 ERFE PARP10 FOXI3 FRMD4B KANK3 EGLN3 BMPR1B TRIM3 CCDC8 SPAG1 TMEM80 OLFML2A TRIM56 DMXL2 SHISA7 SLX1B PTPRF COLGALT2 SRRM1 N4BP2L1 STK31 APBA3 STYXL1 MXRA8 PMFBP1 RAPGEF3 PANX2 CDH12 CDH10 EBI3 TNPO2 B3GALNT1 GOLGA3 KYNU MCOLN3 TSHZ2 NEFH QRICH2 OGFRL1 DNAJC18 LRRC63 ZNF641 TPCN1 DNHD1 SS18L1 GIGYF1 P2RY1 PCDHB4 ZNF804A ACAD11 PIWIL4 EML3 ITGA1 RORB BARX2 RGS11 FCGBP STAT6 NAV2 ZFP36L1 CARNS1 SRRM3 RSKR BEST1 NEIL1 PCNX2 PPARA HGSNAT TMEM200A VWA1 FBN2 SCRIB ADAM12 OSBPL7 SLX4 KCNK6 FAR2 WTIP TLCD3B SERPINB13 PRPF3 TP53I11 SFRP2 SERPING1 CRB2 DOK3 PCSK7 SBNO2 TRPA1 TBC1D2B ADAMTS2 TTC17 AIFM2 SCN4B BAIAP3 KCNV1 HEXD CCDC88C NR3C2 TSC22D1 MFSD2A KMT2D ARHGAP4 SLC15A2 HDAC9 COL4A2 PRSS53 SLC9A5 ZDHHC23 PPFIA4 KLF12 HPX STARD9 NKX2-5 CDKN1C B4GALT6 PRSS12 RNF150 MPP3 INF2 ETFA EPHA1 LRCH2 POLM PPRC1 CSAD TELO2 EZH1 BEX4 ANO4 LOXHD1 CRACDL PAX5 CELSR3 HR SPPL2B RFTN2 RADX FBXL2 TNS2
Column: crc-24-0346_table_s1_suppst1.xlsx-hu_vs_NSG_TC32-Gene

Genes (293): PLCXD3 ACTBL2 GPC4 GPRC5B PTPN6 ZNF827 CCDC144A SAT1 COL6A3 BMP5 ADAMTS10 MSX2 VCAN COL5A3 ABLIM1 PKP1 CSRP2 NEXMIF ELN FAM149A SULT2B1 PDCD1 TUFT1 ISLR SLCO4A1 RASL10B SPON1 CDH2 FBLN2 OGN TET1 NBPF19 FRMD5 CARMIL2 ACACB DGKD UBN2 COL3A1 CHRNA7 CXCL12 TFPI HHEX MMP2 TBC1D8B SHISAL1 H3-5 KIF26B ADAMTSL3 ENPP1 GNG12 ADAMTSL2 CFAP251 SMOC2 FOSL2 RAB3B PEAK1 IL21R AREG ASPN ZNF117 FCHO1 KL PCDHA11 ANKRD7 CHAC1 EGFL7 MAFA HIVEP3 CHD2 TAGLN STAC3 MICAL2 NBPF26 DICER1 SPAG17 COL1A1 TNN HPSE ELF3 NDNF GDF10 FBP1 C1QTNF3 COL1A2 CHST1 PCDH20 AGAP9 SLC7A2 MDGA1 COL5A2 HUNK INHBA BEX2 CRISPLD2 ISG15 DDIT3 TIMP1 SCG2 DLX1 CDC42BPG RELN MPPED2 NRCAM EVI2B CCDC30 POSTN PHKA1 MYLK RBPMS TNRC6C PLK2 AVPI1 CH25H ZNF404 ZNF385D PTGR3 CEBPA CILP OLFML2B TLE4 NEDD4 SPATA13 KLHL3 RIPOR3 DOCK8 CFAP263 NEU4 ITGA11 LOXL3 SYNPO DOCK9 MAFB DGKH PYROXD2 COL18A1 POTEJ MSANTD1 TNFAIP6 SERPINB7 CDC42EP3 ACAN PCK1 COL5A1 BMP1 ALDH1L2 LGMN ATP1B2 RGS4 FBLN7 RAI14 FREM1 DOK5 FOXC1 MGLL ERICH2 GZMM ARC THSD1 NRGN PRXL2C ADCY5 MEIS3 CCN2 TMEM91 TRNP1 NPIPA2 ADM SRGN FEV ADAMTS2 SPARC SSH2 ITGB8 MFAP4 GLI3 HRK NAV1 OSR2 TAGLN3 FBN1 ZBED6 FIGN RUNX3 PGBD5 SCGB2B2 FSIP2 ARHGAP29 ASB11 SHISA6 JAG1 TLR5 DUSP5 SYT6 PGM5 NR4A1 PRKG2 LRG1 MBP GABRQ SERPINB2 LGR5 FNDC1 THBS1 AKAP12 COL15A1 ZMYND10 OCLN NUAK1 IFIT2 CXXC5 PEX11A GREB1 TET3 HHIP STON2 WSCD2 OPHN1 BGN UBE2QL1 FILIP1L DIRAS2 HOXB8 CREB3L1 WWC1 LAMA4 ANXA8 GARIN1B TMPRSS13 RUNX1 NEDD9 NBL1 ARL4C FST TDRD9 PCOLCE2 TSC22D1 THBS2 IGFBP7 ANKH VGF HECTD4 EPHB2 DRAXIN PMEPA1 TMEM171 VSIR FOXF2 C8orf48 KBTBD11 OR5AS1 NRP2 FHAD1 FBLN5 MATN2 SOX9 RAP1GAP COL6A2 PSD3 NR4A3 SERPINB13 SRPX2 PRG4 ZNF503 RGS2 ANTKMT INSL5 ADRA2A TMEM59L NXNL2 SIX1 KCNJ3 SECTM1 ADGRB1 NR4A2 GEM EHMT1 CPED1 DKK1 MORC1 MICAL3 RSPO3 PDE2A NFAT5 LMX1B PITPNC1 TNS3 SERTAD1 XYLT1 NID2 SLIT3 ADGRF3 CFAP54 RASL11B
Column: crc-24-0346_table_s1_suppst1.xlsx-NSG_RT_vs_no_RT_TC32-Gene

Paper: PMC12380665 (part 2 of 2)
